Paper: PMC11523976
Source: Rummagene, which extracts columns of genes from supplementary tables. Genes are given as human symbols even where the study used another organism, and not in the table's order.

Column: ott-17-841.nxml-Table_1-Degree; ott-17-841.nxml-Table_1-MNC
Genes (30): BIRC5, KIF2C, TOP2A, BUB1B, DLGAP5, PBK, NDC80, TTK, ASPM, CCNB2, CCNA2, CCNB1, AURKB, CDK1, CDC6, KIF23, UBE2C, BUB1, PLK1, RRM2, KIF20A, NCAPG, CDCA8, MAD2L1, AURKA, TPX2, CDC20, NUSAP1, KIF11, CDC45

Column: ott-17-841.nxml-Table_1-MCC
Genes (30): TOP2A, TTK, UBE2C, TPX2, BUB1B, RRM2, NCAPG, ASPM, CCNB2, KIF2C, ZWINT, DLGAP5, CENPA, CEP55, BUB1, AURKB, KIF11, AURKA, NDC80, BIRC5, OIP5, KIF20A, CENPF, CCNB1, CDCA8, CCNA2, PBK, CDC45, NUSAP1, CDK1

Column: ott-17-841.nxml-Table_1-Closeness
Genes (30): CDC45, PBK, NUSAP1, CCNB1, MKI67, KIF2C, CCNB2, TOP2A, TTK, KIF20A, NDC80, RRM2, UBE2C, CDC20, AURKA, BIRC5, CDK1, NCAPG, PLK1, TPX2, AURKB, ASPM, CDCA8, CCNA2, MAD2L1, BUB1, CDC6, BUB1B, DLGAP5, KIF11

Column: ott-17-841.nxml-Table_1-Stress
Genes (30): MYC, PDGFRB, BIRC5, TK1, CDKN1A, RASA1, EPHB2, CDK1, CDSN, DSC1, AURKA, CEBPA, IL6, MMP2, PPL, CPEB2, PRKCA, PLK1, FADS2, LPL, DSG1, PKP1, UBE2C, CCNA2, FOS, PCNA, CCNB2, RIGI, CDC6, LMNB1
